Paper: PMC9387970
Source: Rummagene, which extracts columns of genes from supplementary tables. Genes are given as human symbols even where the study used another organism, and not in the table's order.

Column: medi-101-e30102.nxml--Target
Caption: using the CytoHubba plug-in. The 10 hub targets were IL6, TNF, VEGFA, AKT1, PTGS2, CXCL**8**  Top 10 hub targetsCXCL8MMP9CCL2CASP3MAPK1
Genes (15): CASP3 AKT1 ALB BMP2 CAV1 CCL2 ALOX5 CD40LG APOA2 ADRB2 BCHE ABCG2 CASP8 AR CALM1

Column: medi-101-e30102.nxml--Target_1
Caption: using the CytoHubba plug-in. The 10 hub targets were IL6, TNF, VEGFA, AKT1, PTGS2, CXCL**8**  Top 10 hub targetsCXCL8MMP9CCL2CASP3MAPK1
Genes (15): EGFR CXCL8 COL1A1 CHRM4 CFD CES1 F2 CHRM2 COL3A1 CRP F7 CYP3A4 F3 CYP19A1 ESR1

Column: medi-101-e30102.nxml--Target_2
Caption: using the CytoHubba plug-in. The 10 hub targets were IL6, TNF, VEGFA, AKT1, PTGS2, CXCL**8**  Top 10 hub targetsCXCL8MMP9CCL2CASP3MAPK1
Genes (15): IL1B IGF2 INSR IFNG HMOX1 ICAM1 KCNH2 GJA1 GBA1 IL2 IL10 LCN2 HIF1A IL6 FOS

Column: medi-101-e30102.nxml--Target_3
Caption: using the CytoHubba plug-in. The 10 hub targets were IL6, TNF, VEGFA, AKT1, PTGS2, CXCL**8**  Top 10 hub targetsCXCL8MMP9CCL2CASP3MAPK1
Genes (15): MMP3 PON1 NFE2L2 MPO MMP2 OLR1 MAPK1 MMP1 NOS2 MMP9 PLAT PDE3A PPARA NOS3 NR3C2

Column: medi-101-e30102.nxml--Target_4
Caption: using the CytoHubba plug-in. The 10 hub targets were IL6, TNF, VEGFA, AKT1, PTGS2, CXCL**8**  Top 10 hub targetsCXCL8MMP9CCL2CASP3MAPK1
Genes (15): PTEN RAF1 SELE TGFB1 PPARG SPP1 SCN5A PYGM SERPINE1 PTGS2 TGFBR1 SRC SOD1 STAT1 RASA1

Column: medi-101-e30102.nxml--Target_5
Caption: using the CytoHubba plug-in. The 10 hub targets were IL6, TNF, VEGFA, AKT1, PTGS2, CXCL**8**  Top 10 hub targetsCXCL8MMP9CCL2CASP3MAPK1
Genes (8): TNF TP53 TGFBR2 THBD VCAM1 TTR VEGFA XDH

Column: medi-101-e30102.nxml--Name
Caption: using the CytoHubba plug-in. The 10 hub targets were IL6, TNF, VEGFA, AKT1, PTGS2, CXCL**8**  Top 10 hub targetsCXCL8MMP9CCL2CASP3MAPK1
Genes (5): PTGS2 AKT1 IL6 TNF VEGFA

Column: medi-101-e30102.nxml--Name_1
Caption: using the CytoHubba plug-in. The 10 hub targets were IL6, TNF, VEGFA, AKT1, PTGS2, CXCL**8**  Top 10 hub targetsCXCL8MMP9CCL2CASP3MAPK1
Genes (5): MMP9 CCL2 MAPK1 CXCL8 CASP3
